Paper: PMC11319592
Source: Rummagene, which extracts columns of genes from supplementary tables. Genes are given as human symbols even where the study used another organism, and not in the table's order.

Column: 41467_2024_51350_MOESM1_ESM.pdf-3-Name
Genes (8): MMP2, MMP9, MYH10, MYH11, PCNA, SENP1, SRF, SUMO1
